Paper: PMC9189123
Gene lists read by software from the paper's tables and supplementary files (Rummagene). Names were converted to human gene symbols, whatever the organism studied; row order is not kept.

Column: mmc6.xlsx-Table_S5-Unnamed_6
Caption: located within 34 known genes, and 135 were in intergenic regions (Tables S4 and **S5**)  Table S5. Summary of loci in intergenic regions significantly associated with the heritable ASVs, related to Figure 4
Genes (114): HSBP1L1 TIMM17B THRB DHX38 RS1 NKAIN2 TMEM17 DCN AVPR2 PIK3CG NFKBIZ PTPRO MXD1 GATA5 TBC1D22A RGMA NEDD1 ACVR2A PLN NTS ZNF800 CHRND SPRY1 MEIS1 HOOK1 MVP CCNE1 GATA3 UBE2E3 BRD1 PHB1 NHLRC2 SOX9 YIPF7 UGT8 DYNC1LI2 CDH8 RCOR3 ATOH7 BHLHE22 REXO2 WWP2 PHACTR1 ATP6V1B2 RUVBL1 LCMT1 GATA2 OR6B1 ENO1 MAOA FTO RTTN BSG RELL1 AFAP1 ACAD9 COL22A1 POLR2B FANCL CLDND1 HPS1 INHBA GPR34 KATNBL1 TNFSF10 FLOT2 CDCA4 KITLG TLCD1 PAK1IP1 TBCD SAMTOR BRINP1 API5 DACH1 SLIT3 CTAGE1 GNB1L TDRD3 CYP2D6 SP8 NTPCR CXCR5 SATB2 SORL1 CINP UBE2J1 ZDHHC8 GGNBP2 SBDS EFNB2 CKMT1B STK17B BCL11A LYRM2 TRIM25 METAP1 RPL31 QKI NFKB1 FAM53A NOX1 JAM2 COX7A2L GID8 RYR3 CDR2 DCTN6 MCMBP COL9A3 RNF11 RTF2 ZC3H11B ST8SIA1

Column: mmc5.xlsx-Table_S4-Unnamed_6
Caption: loci, 35 were located within 34 known genes, and 135 were in intergenic regions (**Tables S4**)  Table S4. Genetic loci within known genes significantly associated with the heritable ASVs, related to Figure 4
Genes (28): OTC HS6ST2 CCNF NEGR1 AHCYL1 ST7 KAT7 CDH11 VAV2 SLIT3 RNLS DHX38 PEX7 LSAMP ADAM17 RPL9 KCNJ8 JAK1 CDH6 SETD4 DHX15 MMP16 SETD5 PAK1 ITPK1 ZNF609 PAX7 HMGA2
